Paper: PMC7488426
Gene lists read by software from the paper's tables and supplementary files (Rummagene). Names were converted to human gene symbols, whatever the organism studied; row order is not kept.

Column: 40104_2020_494_MOESM6_ESM.docx-0-Gene_name
Caption: protocol. The oligonucleotide primers used for the RT-qPCR analysis are provided in Supplementary Table S**2**  Additional file 6: Table S2. Primer pairs of DEGs used for qRT-PCR validation
Genes (15): ACTA2 ALAS2 C1R CD24 FCGR3A GATA2 IDO1 ISG15 MTUS1 MX1 NRIP3 PRKCI RFX2 SLC20A2 TAC3

Column: 40104_2020_494_MOESM11_ESM.xlsx-Sheet1-Unnamed_4
Caption: significant DEGs were detected using an FDR Padj. threshold of 0.05, a total of 1**7**  Additional file 11: Table S7. Differentially expressed genes detected in SMD vs. HMD
Genes (148): ACKR1 ACTC1 ADAMTS3 ADAMTS9 AHNAK2 AKR1C4 ALDH1A1 ARHGAP32 ASB10 ASB4 B4GALNT4 BHLHA15 BMX BRINP2 BTN1A1 C3AR1 CASKIN1 CCL5 CD209 CD300H CD36 CDH10 CFI CHAC1 CIMAP1A CLDN15 CLEC1A CLEC3B CLEC4A CLEC6A CLIC2 CNIH2 CTTN CXCL10 CXCL9 CYP2W1 DCN DLL1 DMAC1 DRD1 DRD4 ELMO3 EPHB6 ERLN EXO5 FAM13A FANK1 FAR2 FAT1 FAT3 FCAR FCGR3A FCRL6 FFAR1 FHAD1 GATA2 GPLD1 GZMA HAPLN2 HNF1B HSD17B1 HSD17B3 IDO1 IDO2 IFI44 IFIT2 INSM2 IQCN IRAK1BP1 ISG15 KCNK7 KCNS1 KLHL10 KYAT1 LANCL3 LRRC9 MAP3K21 MMP15 MNS1 MX1 MYBPC2 MYBPH MYH14 MYH6 MYH7 MYO5B MYO7B MYOZ3 MYT1L NCR3LG1 NDNF NETO2 NLRP14 NPFFR1 NRARP NRG2 NRIP3 NXPH3 OIT3 PCBD1 PCDH17 PGLYRP4 PHLDA2 PIR PLA2G1B PLA2R1 PPP2R2B PRKCI PTPN13 PTPN21 RAB3IL1 RIC3 RNASE12 S100A2 S100A7 SACK1C SALL4 SHISA3 SHISA8 SLC20A2 SLC29A4 SLC2A11 SLC38A11 SLC9A5 SNX10 SPAG4 SPC25 SPRY1 SSTR1 STRADB STUM STX1A TAC3 TAS1R2 TENT5B TMEM119 TMEM176A TMEM205 TMEM40 TMPRSS2 TSHZ3 UNC5CL VWA3B WSCD1 XRCC2 ZNF469 ZPBP ZYG11A

Column: 40104_2020_494_MOESM11_ESM.xlsx-Sheet2-Unnamed_4
Caption: significant DEGs were detected using an FDR Padj. threshold of 0.05, a total of 1**7**  Additional file 11: Table S7. Differentially expressed genes detected in SMD vs. HMD
Genes (10): BMX CLEC1A DMD FCRL6 FFAR1 IDO2 IQCN SPAG4 TAS1R2 ZNF469

Column: 40104_2020_494_MOESM9_ESM.xlsx-Sheet1-Unnamed_4
Caption: were compared. Although no significant DEGs were detected using an FDR Padj. threshold of 0.0**5**  Additional file 9: Table S5. Differentially expressed genes detected in S vs. H
Genes (164): AADAT AARSD1 ACKR1 ACTA2 ACTC1 ADAMTS18 ADAMTSL3 ADARB2 ADGRA3 ADGRG3 AKAP6 ALAS2 ALDH1A1 AOX1 AQP1 ASB4 ATP5IF1 ATP6V1B1 B3GNT8 BEST1 BEST3 BMX BTN1A1 CACNA1B CBX3 CCDC24 CCDC8 CCL20 CD1A CD209 CDCP1 CDH11 CDH4 CDK18 CFB CHADL CIDEA CLEC1A CLEC1B CLEC3B CLIC2 COL23A1 CPNE5 CRABP1 CST8 CXCL9 CYP26B1 CYP2E1 DLG2 DMTN DOK6 DPYSL4 DRD1 DUOX1 EFCAB8 EHF EN2 FAT3 FBXL22 FCGR1A FCRL6 FERMT1 FFAR1 FGF1 GARNL3 GATA2 GPLD1 GRIN2B GZMH HBB HBM HEMGN HEPACAM2 HPX HSD17B3 HTRA1 IDO2 IHO1 IL13 IQCN KCNK7 KIAA0319 KSR2 LBP LRRC9 LTBP4 LYPD3 MAMDC2 MAP1B MEGF11 MIP MMP3 MOGAT1 MSX1 MTUS1 MUSTN1 MYH14 MYO5B MYOM1 MYT1L NGEF NLRP14 NTRK1 PAK3 PARD3B PCBD1 PCDH15 PGLYRP4 PINLYP PKDCC PLA2G1B PLA2R1 PLPPR5 PPP2R2B PRKAG3 PRLR PROK2 PRRG1 PTPN21 PTPN3 PTPRB REEP1 RGS1 RUNDC3B S100A2 SATB2 SCN2A SCRT2 SEMA6B SERPINB5 SGCE SHROOM4 SLC24A2 SLC6A2 SOCS1 SOD3 SOX6 SPAG4 SSTR1 SSX5 SYNPO2L TARP TAS1R2 TAS2R42 TBX20 TEAD1 TERB1 TFAP2C TIGD3 TMC2 TMEM119 TRIM40 TSPAN1 UCHL1 UNC5CL VMO1 VWA5A WEE2 WNT5B WSCD2 YAP1 ZNF469 ZNF704 ZPBP

Column: 40104_2020_Article_494.nxml--Gene_symbol
Caption: pathogen of mammals, has evolved a wide range of mechanisms for immunosuppression and immunoreaction [**3**]  Differentially expressed genes in the SM vs. HM comparison (FDR Padj. < 0.1 and |FC| > 1.2)CEACAM6DCHS1CD24LYPD3–NR4A1FCRL6
Genes (6): CD24 CEACAM6 DCHS1 FCRL6 LYPD3 NR4A1

Column: 40104_2020_494_MOESM10_ESM.xlsx-Sheet1-Unnamed_4
Caption: < 0.1 and |FC| > 1.2 [33–35]. Furthermore, a total of 301, 283 and 2**6**  Additional file 10: Table S6. Differentially expressed genes detected in SM vs. HM
Genes (172): AARSD1 ABCC11 ACHE ACTA2 ADARB2 ADGRA1 ADGRA3 ADGRG3 AKAP14 ALAS2 ANGPTL1 ANKRD53 B3GNT8 BATF2 BEST1 BFSP1 BMX BRDT C1R C2 C6orf132 CACNA1B CAPS2 CCDC170 CCDC8 CCL8 CD1A CD24 CDC42EP1 CDH10 CDK18 CENPT CFAP184 CIDEA CLEC1A CLEC1B COL12A1 COL6A3 CORIN CPZ CRYBG3 CYP26A1 DCHS1 DPYSL3 EN2 ENAM FAP FBXO15 FCGR1A FCRL6 FFAR1 GARNL3 GBP2 GJA1 GPR62 GPR82 GPR83 GREB1 HEMGN IDO2 IHO1 IQCN ITIH2 KCNQ1 KIR3DS1 KIT KLF9 KLHL29 KLHL30 KLK1 KLRF1 KRT10 LAMA1 LIF LRRC18 LRRC3B LRRC4 LRRN3 LTC4S LYPD3 MAP1B MMRN2 MOBP MROH8 MTUS1 MTUS2 MUC1 NEK11 NFASC NGEF NOX5 NTRK1 NUDT14 OAS2 OLFM1 P2RY11 PADI6 PARD3B PAX2 PCDH15 PDCD1 PDE3A PINLYP PITX3 PKDCC PKP1 PLEKHH2 PON1 PORCN PPP2R2C PRLR PROK2 PRR11 PRSS22 PRTG PTPN3 PTPRB RAB36 RADIL RAI14 RASL11A RFX2 RPH3A RUNDC3B RYR2 SCN11A SCRT2 SDCBP2 SEC14L4 SLAMF8 SLC10A1 SLC24A2 SLC5A11 SLC6A2 SLCO2A1 SLIT3 SMO SMPD3 SOCS1 SOD3 SOX6 SPAG4 SPHKAP SSX5 TARP TAS1R2 TAS2R42 TFAP2C TIAM2 TIGD3 TLX2 TMC2 TMEM81 TMPRSS6 TNS2 TPSB2 TRIM58 TTLL10 UCHL1 UPB1 VMO1 VPS37D VWA3A VWA5A WDR17 WFDC5 WNT5B ZC2HC1C ZKSCAN7 ZNF404 ZNF469 ZNF554
